Paper: PMC4428876
Gene lists read by software from the paper's tables and supplementary files (Rummagene). Names were converted to human gene symbols, whatever the organism studied; row order is not kept.

Column: ppat.1004899.s012.xlsx-Sheet1-Unnamed_7
Caption: **S1 Table**  Complete list of proteins identified through mass spectrometry.All proteins identified by MS after Csy4 pull down, including accession number and peptide count. All proteins listed were identified in either TREX-BCBL-1 or 293T and using either IL-6 SRE or a IL-6 nt 251–450.(XLSX)  Click here for additional data file
Genes (406): ABCF1, ABT1, ACIN1, ACTB, ACTG1, ADAR, AGO2, AGTPBP1, AHNAK, AK2, ALB, ALDOA, ALYREF, ANXA1, ANXA2, AP2A1, AP2B1, AP2M1, AQR, ARRB2, ATP5F1B, ATP6V0A1, BCAP31, BCAS2, BMS1, BOP1, C2CD5, CALR, CAT, CCDC137, CCDC59, CCDC86, CCT3, CCT5, CCT7, CCT8, CD2BP2, CD48, CDC5L, CDK5, CDKN2AIP, CELF1, CELF2, CENPV, CLP1, CLTC, CMAS, CNTF, CPSF1, CSNK2A2, CT45A1, CWC15, DACH2, DARS1, DAZAP1, DDRGK1, DDX17, DDX18, DDX20, DDX21, DDX23, DDX24, DDX3X, DDX41, DDX5, DDX50, DDX55, DHX15, DHX30, DHX36, DHX57, DHX9, DIMT1, DKC1, DNAJA1, DNAJA2, DRG1, EEF1A1, EEF1D, EEF1G, EEF2, EFTUD2, EIF2AK2, EIF2B2, EIF2B3, EIF2S1, EIF2S2, EIF2S3, EIF4A1, EIF4A3, EIF6, ELAVL1, ELMO1, ELOA, EMG1, ENO1, EPB41L2, EPRS1, ESYT1, EWSR1, EXOC6B, EXOSC3, EXOSC6, FAM111A, FBL, FCF1, FIP1L1, FKBP4, FRG1, FUBP3, FUS, FXR2, GANAB, GAPDH, GAPDHS, GEMIN4, GEMIN5, GIGYF2, GLUD1, GNB3, GOT2, GPATCH4, H1-10, H1-2, H1-4, H2AC4, H2BC12, H4C14, HADHB, HCFC1, HMGB3, HNRNPA0, HNRNPA1, HNRNPA2B1, HNRNPA3, HNRNPAB, HNRNPC, HNRNPD, HNRNPH1, HNRNPK, HNRNPM, HNRNPR, HNRNPU, HNRNPUL1, HP1BP3, HSP90AA1, HSP90AB1, HSP90B1, HSPA1A, HSPA8, HSPA9, HSPB1, HSPD1, IARS1, IGF2BP1, IGF2BP3, ILF2, ILF3, INTS3, KARS1, KHSRP, KPNA2, KPNB1, KRT1, KRT10, KRT13, KRT16, KRT17, KRT2, KRT36, KRT5, KRT82, KRT9, LARP7, LDHA, LDHB, LIMA1, LIN28B, LMNA, LRPPRC, LSM11, LTF, MATR3, MCCC2, MDH2, MED15, MED17, MED26, NACA, NHP2, NKAPL, NKRF, NOL6, NOLC1, NONO, NOP2, NOP56, NPM1, NUCLEOLIN, NUSAP1, P4HB, PABPC1, PABPC4, PABPN1, PAICS, PAK1IP1, PARP1, PATL1, PCBP1, PCBP2, PCF11, PDCD2, PDCD2L, PDIA3, PDIA4, PDIA6, PELP1, PES1, PGAM5, PHGDH, PINX1, PIP4K2A, PIP4K2B, PIP4K2C, PKM, PLIN3, PLP2, PLRG1, PNMA5, POLDIP3, POLR1A, POLR1C, POLR1E, POLR1G, POP1, PPP1CC, PRDX1, PRKAR1A, PRKAR2A, PRKCSH, PRPF19, PRPF3, PRPF4, PRRC2C, PSMA1, PSMA3, PSMA4, PSMA6, PSMB6, PSME3, PUF60, PURA, PURB, PWP1, RAB5C, RACK1, RALY, RAN, RBBP4, RBM17, RBM28, RBM34, RBM39, RBM4, RBM8A, RBMS1, RBMX, RCL1, REXO4, RFC4, RO60, RPL11, RPL12, RPL13, RPL14, RPL15, RPL18, RPL18A, RPL22, RPL23, RPL23A, RPL29, RPL3, RPL4, RPL5, RPL7, RPL7A, RPL8, RPL9, RPLP0, RPN1, RPS10, RPS14, RPS17, RPS18, RPS3, RPS3A, RPS4X, RPS5, RPS7, RPS8, RPS9, RPSA, RRP1, RRP15, RRP1B, RRP9, RSBN1, RSBN1L, RSL1D1, RTN4, RUVBL1, RUVBL2, SART1, SART3, SCAMP3, SERPINH1, SF3A1, SF3B1, SF3B2, SF3B3, SF3B4, SFPQ, SH3GLB1, SHMT2, SLTM, SMN1, SND1, SNRNP200, SNRNP40, SNRNP70, SNRPA, SNRPB, SNW1, SPATS2, SPATS2L, SRBD1, SRP14, SRPK2, SRSF1, SRSF7, SSB, STAU1, STK10, STRAP, STRBP, SUB1, SUMO2, SUPT16H, TAF10, TAF2, TAF4, TAF4B, TAF5, TAF6, TAF8, TAF9, TAGLN2, TAOK1, TARDBP, TCERG1, TCOF1, TCP1, TFRC, THOC1, THOC3, THOC6, TMEM109, TMX1, TNRC6B, TOE1, TOP1, TP53, TPD52L2, TPI1, TRA2A, TRIM28, TUBA1B, TUBB4B, TXNDC5, UBB, UBE2V2, UBTF, UTP14A, UTP3, VCP, VIM, WDR12, WDR18, WDR43, WDR5, XRCC5, XRN2, YBX1, YTHDC2, YWHAE, YWHAH, YWHAZ, ZC2HC1A, ZC3H11A, ZC3H8, ZC3HAV1, ZFP36, ZFR, ZNF346, ZNHIT6
